Paper: PMC12880705
Source: Rummagene, which extracts columns of genes from supplementary tables. Genes are given as human symbols even where the study used another organism, and not in the table's order.

Column: pone.0341839.s006.csv--Table1_Pyroptosis-related_genes_from_Genecards
Genes (447): NLRP6, GZMA, IQGAP1, BRCC3, MINK1, TET2, USP18, SIRT3, CASP1, SSR1, CALM1, TRIM64, SIAH1, UTS2, H2AC8, ACTN4, GSDME, PANX1, EEF2K, H2AB1, AGER, GAR1, ZNF329, RCN1, IFNG, GATA1, H3C14, NFE2L2, TRIM25, MFHAS1, SQSTM1, INPP5D, S100A8, CTSV, FGF21, EPHA2, H4C1, AZGP1, P2RX7, TLR3, IRF2, H2BC7, APOE, IFI27, VSIG4, TLR2, CLEC7A, CAMP, H2AX, H2BC26, ANKLE2, STING1, GABARAP, IKZF1, GSK3B, GSDMD, NINJ1, PFKFB3, CMA1, H4C2, STAT2, CASP5, CHMP3, MMP9, PKM, IFNB1, NOP56, MUC1, TP53, HMGB3, CDK9, SMC4, GABARAPL1, TPM3, STAT5A, H1-1, PRORP, H3C13, SRP14, MAPK14, ADORA1, CITED2, PYCARD, RBBP7, CHMP4B, STAT1, OGA, RBBP4, H3C7, USP25, H3C3, ZDHHC1, NUAK1, SNRPN, DENND4C, GATA6, STAT3, MTOR, PRIM2, FPR2, GJB1, GSTP1, DPP8, TREM2, VTN, H2BC12, NAIP, CEBPB, SLC4A2, VPS4A, SLC6A14, SIRT1, H1-2, LMNA, H3C10, TOMM20, RPTOR, LCN2, H2BC8, ZNF532, CHMP2B, NR4A1, ADORA3, IL1A, NLRP1, ADORA2A, YTHDF2, H2AC19, RSF1, EZH2, IL37, H2BC5, PDIA3, FGF5, H2AC14, ICAM1, MLKL, PGAM5, GABRG3, YAF2, TRIM38, DNMT1, PECAM1, H2AJ, P4HA1, NLRP9, USP14, HEATR5A, KIF23, HSP90B1, IL32, ADORA2B, CTSG, TP63, SREBF1, CALM3, H2BC11, ALKBH5, CBFB, CPA3, ZDHHC7, ADAR, H4C8, MELTF, KRT6A, FKBP10, HDAC3, CASP8, UCP1, PIF1, SERPINH1, H4C11, DTX3L, ATG5, METTL14, SOCS1, FMR1, MVP, AIM2, AKT1, H3C12, HMGB1, CPTP, STK4, RRBP1, NLRX1, TLR4, H3C15, CASP3, H4C12, PLAUR, RBMX, AMIGO2, FOXO4, CXCL8, MAPK11, H2BC4, CARD8, PRIM1, BRCA1, ALOX15, TRIM45, PTPN11, H4C14, H2BC1, H4C16, CHMP4C, NDUFA13, H4C6, H2AC7, CHRFAM7A, DNMT3B, H3C11, FCGRT, H1-5, IRF9, LETMD1, JAK2, PLA2R1, DUOX1, H2BC9, PSMD1, GALNS, OGT, GBP1, RPL3, ARID5B, MYH9, RPL7A, APIP, TRIM6, NOP2, TRAF6, MCOLN1, CRLF1, XBP1, ANXA1, CBL, PRMT5, FSTL1, SPTAN1, DPP9, H2AC6, PAH, TSLP, GGT1, SETD7, ZDHHC5, EZR, METTL3, CHMP7, VEGFA, TRIM59, SERPINC1, MEFV, ZDHHC9, CUL4B, RPS19, CLEC3B, FOXP3, TNF, ZBP1, DHX9, USF2, HP, H2AZ2, GSDMC, SLC16A4, BCL6, MST1, ATP6AP1, H4C9, ADIPOQ, H2BC3, NLRC4, HSP90AA1, CA1, CRTAC1, BSG, PTGS2, TAF6L, PPIC, SMAD2, FLOT1, MALT1, RELA, S100A12, ACTG1, HDAC6, HSP90AB1, SIRT6, IRF3, STAT6, BAK1, MAP3K20, FUS, PRG2, OSM, APOC3, GPX3, SDHB, RPL27A, KDM5D, SIGLEC15, PINK1, S100A4, ABL1, NFKBIA, IKBKG, IL1B, ELAVL1, PTEN, IL17A, CYBB, SLC46A2, H4C4, CDKN1B, TRIM21, SPTBN1, SGK1, NLRP2, H2BC17, GSDMB, FLNA, SF3A2, POLA2, H3C1, H3C4, POLA1, COL2A1, TFAM, DDX3X, HDAC2, SMURF2, TXNIP, FNDC4, CHMP4A, CASP4, KIF11, PPM1D, PAK2, DNMT3A, SLC30A7, UBR2, RBM26, SNRK, H3-3B, NEDD4, TUG1, H2AC4, MARCHF7, BAX, H2BC21, CTNNB1, H4C3, H2BC10, GZMB, H2AC20, SUZ12, ELANE, H3C2, KCNK5, PVALB, OTUD4, H4C13, PCSK9, TIFA, APOA1, RNF103-CHMP3, RSPO3, MDH1, IKBKE, DRD2, SNIP1, TRAF2, AQP1, ALOX5, CYCS, VDR, H2BC13, H2BC6, NEK7, H2BC14, CASP6, TREM1, IFI16, FAM3A, ULK1, H3C8, CALM2, ETS1, H4C15, LDLR, H3-3A, PGF, MPEG1, RSL1D1, NFKB1, BRD4, GNA15, TNFRSF11B, SYVN1, CASP7, MCL1, ACSM3, ROCK1, NLRP7, PJA1, DHX8, USP48, PPARG, CHMP6, LOC102724334, PTX3, TRIM31, RASGRF1, ANLN, GJA1, FASN, ANXA3, NLRP3, EED, FAT1, CHMP2A, H2AC18, H3C6, HTRA1, PRF1, PRDM1, TRAF3, IRF1, PROM2, CA9, S100A9, SESN2, CD55, GSDMA, TRIM24, H4C5, CD274, TNFRSF21, TNFSF10, FOXO3, KLF4, COL1A2, IL18, H2BC15

Column: pone.0341839.s007.xlsx-Sheet1-Table_S2_RT-qPCR_target_gene_and_its_primer_sequence
Genes (6): NLRP3, GSDMD, IL18, IRF3, STING1, GAPDH
